Source: Rummagene, which extracts columns of genes from supplementary tables. Genes are given as human symbols even where the study used another organism, and not in the table's order.

Genes (23): FASN EPHX2 ALDH9A1 RNH1 DCXR CD109 SEPTIN2 TPPP3 ANXA4 AGR2 LRBA OVGP1 RNPEP ANXA1 CAPS CNDP2 CLIC1 SHTN1 ANXA8 ANXA2 CKB PYGL PTGR2
Column: ijms-21-00466.nxml--Gene_Name
Caption: and morulas interacted with 37 and 43 proteins, respectively (Table 1, Table 2 and **Table 3**)  Proteins identified as interacting with both the 4–6 cell and morula stagesANXA8AGR2CAPSCD109CKBCNDP2EPHX2PYGLLRBADCXROVGP1PTGR2SEPTIN2SARSTPPP3ANXA1RNPEPFASNRNH1ANXA4SHTN1ALDH9A1ANXA2CLIC1

Paper: PMC7013689
